Paper: PMC10266071
Source: Rummagene, which extracts columns of genes from supplementary tables. Genes are given as human symbols even where the study used another organism, and not in the table's order.

Column: ijbsv19p2772s1.pdf-10-Gene
Caption: Supplementary figures and tables  Click here for additional data file
Genes (17): PRM1, AKT3, MUC16, ABCC1, SLC28A3, SLC29A1, GAPDH, PRM2, DCK, MUC4, TYMS, AKT2, ABCG2, CDA, MUC1, ABCB1, AKT1
